Gene lists read by software from the paper's tables and supplementary files (Rummagene). Names were converted to human gene symbols, whatever the organism studied; row order is not kept.

Genes (977): ABCA13, ABHD2, ABLIM2, ABR, ABRA, ABTB1, ACADL, ACAP1, ACTB, ACTN1, ADAM17, ADAM28, ADAMTS19, ADAP2, ADCK2, ADCY10, ADCY4, ADD1, ADGRE1, ADGRE5, ADGRF1, ADGRG1, ADGRG3, ADGRL3, ADGRV1, AFDN, AFM, AGFG2, AGL, AHNAK, AIF1, AKAP10, AKAP8L, AKIRIN1, ALDH3B1, ALG2, ALYREF, AMER1, ANKAR, ANKRD11, ANKRD54, ANO1, ANP32A, AP1S1, AP1S2, AP2S1, APBB1IP, APLP2, APOBR, APOL6, ARF6, ARFGEF3, ARHGAP22, ARHGAP26, ARHGAP35, ARHGAP4, ARHGAP9, ARHGDIB, ARK2C, ARL11, ARMH1, ARNT, ARRB1, ARRB2, ARSA, ARSG, ASB11, ASCL2, ASCL3, ASGR1, ASGR2, ASIC4, ASTN2, ATF5, ATF6B, ATF7, ATG16L2, ATG7, ATP2A3, ATP2C2, ATRX, ATXN7L1, B3GAT1, BAGE, BAIAP2, BAZ2A, BCL11B, BCL2L14, BCL6, BICD2, BIVM, BLZF1, BMPR1B, BPNT2, BRCA2, BRD2, BRINP2, BTBD2, C11orf58, C11orf87, C17orf67, C1QA, C1QB, C1QC, C1orf162, C2CD4A, C3, C3AR1, C3orf52, C3orf70, CA10, CA6, CABIN1, CACNA1G, CACNA2D4, CACNG5, CALCRL, CALD1, CALHM6, CALML4, CAMK1D, CAMSAP1, CAPN6, CAPNS2, CAPRIN1, CAPS, CARMIL1, CASP1, CASR, CBLN1, CCDC124, CCDC13, CCDC141, CCDC15, CCDC81, CCDC85A, CCDC88A, CCDC88B, CCK, CCL2, CCL8, CCNE1, CCNL2, CCNT1, CCR1, CCZ1B, CD14, CD163, CD180, CD1E, CD200R1, CD24, CD28, CD300A, CD300C, CD300LB, CD33, CD37, CD4, CD44, CD52, CD53, CD6, CD7, CD72, CD74, CD79A, CD84, CD86, CDA, CDC37, CDC42, CDCP1, CDH20, CDH6, CEACAM1, CEP104, CFAP53, CFAP91, CFLAR, CFP, CGAS, CHCHD3, CHD7, CHMP4B, CIC, CIZ1, CLCN7, CLDN11, CLDN16, CLDN18, CLEC10A, CLEC11A, CLEC4A, CLEC5A, CLEC7A, CLIP2, CLN6, CLPTM1, CMKLR1, CNBD2, CNKSR3, CNN3, CNPPD1, CNTN2, COCH, COL24A1, COL4A6, COL6A6, COPS8, CORO1A, COTL1, CPVL, CPXCR1, CREB1, CSF1R, CSF2RA, CSF3R, CSRNP3, CTNNA3, CTSB, CTSD, CTSH, CTSS, CTSW, CTU2, CUEDC1, CXCL11, CXCL16, CXCL6, CYBA, CYBB, CYBRD1, CYP17A1, CYP1B1, CYP27A1, CYP2B6, CYTH4, DAGLA, DAZAP2, DCAF15, DCAF5, DCBLD2, DEDD, DEF6, DHX9, DIAPH3, DIPK1B, DKK3, DLX2, DNAH1, DNAH11, DNAH5, DNAJC22, DNAJC4, DNASE1L1, DOCK2, DOCK4, DOCK5, DPEP2, DRD2, DSCAM, DUSP1, DUSP3, DYNC1H1, DYNLRB2, DYSF, EDDM3B, EDN2, EFEMP1, EGFLAM, EHBP1L1, EHD1, EHD4, EHMT1, EIF2S3, EIF4A2, EIF5A, EMILIN2, EML4, EMP1, EMP3, ENG, EPB41L3, EPG5, EPHA4, EPOR, ERGIC3, ERO1B, ERVV-1, ESR1, ESRP1, ETS1, ETS2, ETV5, EVL, EXOSC6, EYA4, EZR, F11, FAM124A, FAM162B, FAM167B, FAM20A, FAM20C, FANCB, FARSA, FBRS, FBXL20, FBXO32, FCAR, FCER1G, FCER2, FCGBP, FCGR2B, FCGR2C, FCGRT, FCMR, FCN1, FCRLA, FERMT3, FES, FFAR2, FKBP15, FLNA, FMNL1, FNDC5, FOSL2, FOXC1, FOXG1, FOXI1, FOXN3, FOXR1, FPR1, FPR3, FTHL17, FTL, FXYD5, FYB1, FYRD1, GAA, GAB1, GABRA2, GABRA5, GABRA6, GALNT6, GALR2, GAREM1, GARIN2, GAS7, GATD3, GBP1, GCG, GFRA2, GFRA4, GGT7, GIMAP8, GIT2, GJA5, GLB1L2, GLCCI1, GLIPR2, GLMP, GLYR1, GMDS, GMEB1, GMFG, GNA15, GNAI2, GNGT2, GPAT2, GPATCH4, GPATCH8, GPR137, GPR158, GPR85, GPSM3, GPX3, GRAPL, GREM2, GRIN2D, GRK2, GRK3, GRN, GTF2F1, GTF2IRD2, HAS2, HAVCR2, HBEGF, HBZ, HCK, HCLS1, HCN1, HEMK2, HHLA2, HIPK1, HIVEP2, HK3, HLA-B, HLA-C, HLA-DMA, HLA-DPA1, HLA-DQB1, HLA-DRA, HLA-DRB1, HLA-DRB4, HLA-F, HLA-G, HLF, HMGA1, HMGA2, HMGB1, HMOX1, HNRNPL, HNRNPUL1, HORMAD1, HOXD13, HPGDS, HSP90AB1, HSPA6, HSPG2, ICAM1, ID1, IER5L, IFI16, IFIH1, IFNAR2, IFNGR1, IGF2R, IKZF1, IL10, IL18RAP, IL1R2, IL20RA, IL27, IL2RG, IL6R, ILDR2, INPP4A, INPP5D, IQGAP1, IRF2BP2, ITGAM, ITGB2, JAK3, JMJD1C, JUN, KANK3, KCNA5, KCNB2, KCNE3, KCNG3, KCNJ13, KCNJ15, KCTD16, KDF1, KDM1B, KDM2A, KDM4D, KDM6A, KDM6B, KIT, KLF13, KLF4, KLHL41, KLK3, KMO, KMT2C, KRT13, KRT7, KRT82, KYNU, LAIR1, LAMP1, LAPTM5, LCP1, LCP2, LDLR, LGALS2, LGMN, LILRA2, LILRA5, LILRB1, LILRB2, LILRB3, LIMD2, LIMK1, LIPJ, LITAF, LMF1, LPA, LPAR2, LPAR3, LPIN1, LRP1, LRRC25, LSG1, LSP1, LST1, LTBP3, LUC7L3, LUZP1, LYN, LYVE1, LYZ, MACROH2A1, MAD1L1, MAFB, MAGEA4, MAMDC2, MAP1A, MAP3K12, MAP3K8, MAP4K1, MAP9, MAPK1IP1L, MAPK4, MARCO, MCOLN1, MCTP2, MED1, MED30, METRN, MEX3D, MICAL1, MILR1, MKRN2, MNX1, MOB3A, MPEG1, MPIG6B, MRC1, MROH2B, MRPL43, MS4A3, MS4A4A, MS4A6A, MS4A7, MSR1, MTBP, MTHFSD, MUC4, MXD1, MYH14, MYH4, MYO16, MYO1F, MYO1G, MYO3B, MYO7A, MYO9B, MYOM3, NAA15, NAAA, NAALAD2, NADK, NAGK, NAMPT, NAPA, NCAM1, NCAPH2, NCF4, NCKAP1L, NDST2, NDUFS1, NEK9, NETO1, NEU2, NFKBID, NFKBIZ, NFYA, NFYC, NIN, NINJ1, NIPBL, NLRC4, NLRP1, NLRP3, NOL9, NOTCH2, NOXRED1, NPL, NPY2R, NR2F2, NR4A1, NR6A1, NRP2, NRROS, NSUN3, NSUN6, NUMA1, NUP54, NUP62, NXPH2, OAS1, OAZ2, OCRL, OGDH, OGFR, OLFM4, OLR1, OR10A5, OR10D3, OR2W1, OR7C1, OR8G1, OSM, OTUD4, OVOL2, OXTR, PACRG, PADI4, PAIP2, PARVB, PARVG, PASK, PAX3, PCDH7, PCDHGC4, PDE4B, PDE4D, PDE4DIP, PDE8B, PDLIM7, PDSS2, PDXDC1, PECAM1, PGAP1, PGP, PHACTR1, PHACTR2, PHF5A, PICALM, PIEZO2, PIK3AP1, PIK3CG, PILRA, PIP4P1, PKIB, PKN1, PKP2, PLAU, PLAUR, PLCB2, PLCG2, PLEKHO1, PLIN4, PLPP3, PLTP, PML, PNISR, PNN, POGK, POLG, POLM, POLR1E, POU2F2, PPFIBP2, PPP1R3E, PPP4R2, PPWD1, PRAM1, PRELID2, PREX1, PRKCD, PRKCSH, PRNP, PRPF40A, PRRX1, PRSS3, PRSS54, PSAP, PSD4, PSENEN, PTEN, PTGER3, PTP4A3, PTPN12, PTPN4, PTPRC, PTPRJ, PTPRR, QKI, RAB12, RAB3D, RAB3IP, RAB5C, RAB7B, RABGEF1, RADIL, RARA, RARS2, RASA2, RASGRP4, RASSF1, RASSF4, RASSF5, RBM14, RBM25, RDH16, REM2, RENBP, RERE, RFX2, RGS14, RGS4, RHOA, RHOB, RIDA, RIN3, RIPOR1, RMND5A, RNASE1, RNASE2, RNASE3, RNASE6, RNF121, RNF13, RNF141, RNF213, RNF32, RORB, RPS6KA5, RRAD, RRP7A, RSBN1, RSU1, RTN1, RUFY2, S100A9, S100P, SAE1, SAMD1, SAMD9L, SAMSN1, SARDH, SATB1, SBNO2, SCAF11, SCAMP4, SCARA5, SCIN, SCN3A, SDC3, SDHC, SDHD, SEC31B, SELENOO, SELPLG, SEMA4A, SEMG1, SERPINA1, SERPINB1, SERPINB2, SERPINI2, SF1, SF3B1, SGK2, SH3BGRL3, SH3RF2, SH3TC1, SHANK3, SHC4, SHKBP1, SIGLEC1, SIGLEC10, SIGLEC11, SIGLEC9, SIK3, SIRPG, SLA, SLAMF8, SLC11A1, SLC12A4, SLC12A9, SLC16A6, SLC1A2, SLC25A37, SLC2A5, SLC37A2, SLC43A2, SLC60A1, SLC7A7, SLCO2B1, SLFN5, SLITRK5, SLX9, SMAD3, SMARCA2, SMARCA4, SMOC1, SMPDL3A, SNAP23, SNAPC4, SNX20, SNX5, SOBP, SOCS3, SORBS1, SORCS3, SORL1, SOX1, SP110, SPATA13, SPATA31C2, SPATA32, SPI1, SPIRE2, SPNS3, SPOCK3, SPON1, SPP1, SPPL3, SPSB3, SPTBN5, SRC, SRGAP2, SRPK2, SRPRA, SRRM1, SRSF7, SSBP4, ST14, ST6GAL1, ST6GAL2, STAB1, STARD8, STAT1, STAT5B, STAT6, STAU2, STC2, STING1, STK10, STK26, STMN3, STRBP, STRN4, STX11, SUCNR1, SULF1, SVEP1, SYK, SYN2, SYTL1, TACSTD2, TAF8, TAGLN, TAGLN2, TAL2, TAMALIN, TAPBP, TASOR2, TBXAS1, TCEAL7, TCF7L2, TCIM, TCP11L2, TENM3, TEP1, TEX15, TFEC, TFPI2, TGFB1, TGFBI, THBD, THEMIS2, THSD7A, TKT, TLE5, TLN1, TLR4, TLR6, TLR8, TLX3, TM4SF18, TMC6, TMEM106A, TMEM121, TMEM127, TMEM134, TMEM144, TMEM150C, TMEM259, TMEM74, TMPRSS6, TMTC2, TNFAIP2, TNFRSF10C, TNFRSF11A, TNFRSF25, TNFSF13, TNRC6C, TOP3B, TOX3, TOX4, TPP1, TRA2B, TRABD, TRAF4, TREM2, TREML2, TRIB1, TRIM25, TRNP1, TRPC4, TRPC7, TSC22D3, TSPAN10, TSPAN4, TSTD2, TTC23, TTC6, TTC9, TUBGCP3, TULP1, TULP3, TXLNB, TXNIP, TYMP, TYROBP, U2AF1L4, U2AF2, UACA, UBASH3B, UBE2D1, UBE3C, UBE4B, UBR3, UGGT1, UGT2B17, UGT8, UNC13C, UPF1, UPP1, USP47, UTS2, VAMP8, VAV3, VPS13B, VPS35, VRK3, VSIG4, VWA1, VWA5B2, WASF2, WEE1, WFDC8, WNK2, WSB1, WWOX, XPNPEP2, YJEFN3, YTHDC2, ZAN, ZBTB20, ZBTB38, ZBTB7A, ZC3H18, ZEB1, ZER1, ZFP36L2, ZFP91, ZNF154, ZNF280C, ZNF296, ZNF331, ZNF438, ZNF440, ZNF521, ZNF620, ZNF71, ZNF814, ZNF85, ZNF99, ZNHIT2, ZPLD1
Column: Table1.XLSX-DEGs-ZYX
Caption: Click here for additional data file

Genes (167): ABLIM2, ABRA, ACADL, ADCK2, ADGRL3, ADGRV1, AFM, AGFG2, AGL, ALG2, ARFGEF3, ASTN2, B3GAT1, BAIAP2, BCL2L14, BIVM, BMPR1B, BRINP2, C11orf58, C2CD4A, C3orf70, CACNA1G, CALCRL, CARMIL1, CBLN1, CCDC141, CCDC85A, CCK, CD24, CLDN11, CLDN16, CNBD2, CNKSR3, CNN3, COCH, COPS8, CPXCR1, CTU2, CXCL6, CYP17A1, CYP2B6, DAGLA, DCBLD2, DIAPH3, DKK3, DLX2, DNAJC22, DYNLRB2, EFEMP1, EGFLAM, EIF4A2, ESR1, EYA4, FAM162B, FAM167B, FNDC5, FOXG1, FOXI1, FOXR1, GABRA2, GABRA5, GABRA6, GAREM1, GCG, GFRA4, GJA5, GPR158, GRAPL, HAS2, HBZ, HHLA2, HLF, HOXD13, ILDR2, KCNA5, KCNB2, KCNG3, KDM4D, KIT, KLHL41, LMF1, LPAR3, MAMDC2, METRN, MKRN2, MROH2B, MTBP, MTHFSD, MUC4, MYO16, MYOM3, NAALAD2, NCAM1, NETO1, NPY2R, NR2F2, NXPH2, OR10A5, OR10D3, OR2W1, OXTR, PACRG, PAIP2, PCDH7, PCDHGC4, PDE4DIP, PDE8B, PGAP1, PHACTR2, POLR1E, PRELID2, PRRX1, PRSS54, PTPN4, RAB3IP, RADIL, RIDA, RNF32, RORB, RSU1, SAMD1, SCN3A, SGK2, SHANK3, SHC4, SLC12A4, SLITRK5, SORBS1, SORCS3, SOX1, SPIRE2, SPNS3, SPOCK3, ST6GAL2, STAU2, STRBP, SVEP1, TASOR2, TCEAL7, TEX15, TFPI2, THSD7A, TLX3, TM4SF18, TMEM134, TMEM150C, TMEM74, TRPC7, TSPAN10, TSTD2, TTC23, TTC9, TULP1, UACA, UBR3, UGT2B17, UGT8, UTS2, VWA1, WNK2, XPNPEP2, ZAN, ZNF280C, ZNF521, ZNF71, ZNF85, ZNF99
Column: Table1.XLSX-up-down-LOC101930006_FRMPD2B_FRMPD2
Caption: Click here for additional data file

Genes (810): ABCA13, ABHD2, ABR, ABTB1, ACAP1, ACTB, ACTN1, ADAM17, ADAM28, ADAMTS19, ADAP2, ADCY10, ADCY4, ADD1, ADGRE1, ADGRE5, ADGRF1, ADGRG1, ADGRG3, AFDN, AHNAK, AIF1, AKAP10, AKAP8L, AKIRIN1, ALDH3B1, ALYREF, AMER1, ANKAR, ANKRD11, ANKRD54, ANO1, ANP32A, AP1S1, AP1S2, AP2S1, APBB1IP, APLP2, APOBR, APOL6, ARF6, ARHGAP22, ARHGAP26, ARHGAP35, ARHGAP4, ARHGAP9, ARHGDIB, ARK2C, ARL11, ARMH1, ARNT, ARRB1, ARRB2, ARSA, ARSG, ASB11, ASCL2, ASCL3, ASGR1, ASGR2, ASIC4, ATF5, ATF6B, ATF7, ATG16L2, ATG7, ATP2A3, ATP2C2, ATRX, ATXN7L1, BAGE, BAZ2A, BCL11B, BCL6, BICD2, BLZF1, BPNT2, BRCA2, BRD2, BTBD2, C11orf87, C17orf67, C1QA, C1QB, C1QC, C1orf162, C3, C3AR1, C3orf52, CA10, CA6, CABIN1, CACNA2D4, CACNG5, CALD1, CALHM6, CALML4, CAMK1D, CAMSAP1, CAPN6, CAPNS2, CAPRIN1, CAPS, CASP1, CASR, CCDC124, CCDC13, CCDC15, CCDC81, CCDC88A, CCDC88B, CCL2, CCL8, CCNE1, CCNL2, CCNT1, CCR1, CCZ1B, CD14, CD163, CD180, CD1E, CD200R1, CD28, CD300A, CD300C, CD300LB, CD33, CD37, CD4, CD44, CD52, CD53, CD6, CD7, CD72, CD74, CD79A, CD84, CD86, CDA, CDC37, CDC42, CDCP1, CDH20, CDH6, CEACAM1, CEP104, CFAP53, CFAP91, CFLAR, CFP, CGAS, CHCHD3, CHD7, CHMP4B, CIC, CIZ1, CLCN7, CLDN18, CLEC10A, CLEC11A, CLEC4A, CLEC5A, CLEC7A, CLIP2, CLN6, CLPTM1, CMKLR1, CNPPD1, CNTN2, COL24A1, COL4A6, COL6A6, CORO1A, COTL1, CPVL, CREB1, CSF1R, CSF2RA, CSF3R, CSRNP3, CTNNA3, CTSB, CTSD, CTSH, CTSS, CTSW, CUEDC1, CXCL11, CXCL16, CYBA, CYBB, CYBRD1, CYP1B1, CYP27A1, CYTH4, DAZAP2, DCAF15, DCAF5, DEDD, DEF6, DHX9, DIPK1B, DNAH1, DNAH11, DNAH5, DNAJC4, DNASE1L1, DOCK2, DOCK4, DOCK5, DPEP2, DRD2, DSCAM, DUSP1, DUSP3, DYNC1H1, DYSF, EDDM3B, EDN2, EHBP1L1, EHD1, EHD4, EHMT1, EIF2S3, EIF5A, EMILIN2, EML4, EMP1, EMP3, ENG, EPB41L3, EPG5, EPHA4, EPOR, ERGIC3, ERO1B, ERVV-1, ESRP1, ETS1, ETS2, ETV5, EVL, EXOSC6, EZR, F11, FAM124A, FAM20A, FAM20C, FANCB, FARSA, FBRS, FBXL20, FBXO32, FCAR, FCER1G, FCER2, FCGBP, FCGR2B, FCGR2C, FCGRT, FCMR, FCN1, FCRLA, FERMT3, FES, FFAR2, FKBP15, FLNA, FMNL1, FOSL2, FOXC1, FOXN3, FPR1, FPR3, FTHL17, FTL, FXYD5, FYB1, FYRD1, GAA, GAB1, GALNT6, GALR2, GARIN2, GAS7, GATD3, GBP1, GFRA2, GGT7, GIMAP8, GIT2, GLB1L2, GLCCI1, GLIPR2, GLMP, GLYR1, GMDS, GMEB1, GMFG, GNA15, GNAI2, GNGT2, GPAT2, GPATCH4, GPATCH8, GPR137, GPR85, GPSM3, GPX3, GREM2, GRIN2D, GRK2, GRK3, GRN, GTF2F1, GTF2IRD2, HAVCR2, HBEGF, HCK, HCLS1, HCN1, HEMK2, HIPK1, HIVEP2, HK3, HLA-B, HLA-C, HLA-DMA, HLA-DPA1, HLA-DQB1, HLA-DRA, HLA-DRB1, HLA-DRB4, HLA-F, HLA-G, HMGA1, HMGA2, HMGB1, HMOX1, HNRNPL, HNRNPUL1, HORMAD1, HPGDS, HSP90AB1, HSPA6, HSPG2, ICAM1, ID1, IER5L, IFI16, IFIH1, IFNAR2, IFNGR1, IGF2R, IKZF1, IL10, IL18RAP, IL1R2, IL20RA, IL27, IL2RG, IL6R, INPP4A, INPP5D, IQGAP1, IRF2BP2, ITGAM, ITGB2, JAK3, JMJD1C, JUN, KANK3, KCNE3, KCNJ13, KCNJ15, KCTD16, KDF1, KDM1B, KDM2A, KDM6A, KDM6B, KLF13, KLF4, KLK3, KMO, KMT2C, KRT13, KRT7, KRT82, KYNU, LAIR1, LAMP1, LAPTM5, LCP1, LCP2, LDLR, LGALS2, LGMN, LILRA2, LILRA5, LILRB1, LILRB2, LILRB3, LIMD2, LIMK1, LIPJ, LITAF, LPA, LPAR2, LPIN1, LRP1, LRRC25, LSG1, LSP1, LST1, LTBP3, LUC7L3, LUZP1, LYN, LYVE1, LYZ, MACROH2A1, MAD1L1, MAFB, MAGEA4, MAP1A, MAP3K12, MAP3K8, MAP4K1, MAP9, MAPK1IP1L, MAPK4, MARCO, MCOLN1, MCTP2, MED1, MED30, MEX3D, MICAL1, MILR1, MNX1, MOB3A, MPEG1, MPIG6B, MRC1, MRPL43, MS4A3, MS4A4A, MS4A6A, MS4A7, MSR1, MXD1, MYH14, MYH4, MYO1F, MYO1G, MYO3B, MYO7A, MYO9B, NAA15, NAAA, NADK, NAGK, NAMPT, NAPA, NCAPH2, NCF4, NCKAP1L, NDST2, NDUFS1, NEK9, NEU2, NFKBID, NFKBIZ, NFYA, NFYC, NIN, NINJ1, NIPBL, NLRC4, NLRP1, NLRP3, NOL9, NOTCH2, NOXRED1, NPL, NR4A1, NR6A1, NRP2, NRROS, NSUN3, NSUN6, NUMA1, NUP54, NUP62, OAS1, OAZ2, OCRL, OGDH, OGFR, OLFM4, OLR1, OR7C1, OR8G1, OSM, OTUD4, OVOL2, PADI4, PARVB, PARVG, PASK, PAX3, PDE4B, PDE4D, PDSS2, PDXDC1, PECAM1, PGP, PHACTR1, PHF5A, PICALM, PIEZO2, PIK3AP1, PIK3CG, PILRA, PIP4P1, PKIB, PKN1, PKP2, PLAU, PLAUR, PLCB2, PLCG2, PLEKHO1, PLIN4, PLPP3, PLTP, PML, PNISR, PNN, POGK, POLG, POLM, POU2F2, PPFIBP2, PPP1R3E, PPP4R2, PPWD1, PRAM1, PREX1, PRKCD, PRKCSH, PRNP, PRPF40A, PRSS3, PSAP, PSD4, PSENEN, PTEN, PTGER3, PTP4A3, PTPN12, PTPRC, PTPRJ, PTPRR, QKI, RAB12, RAB3D, RAB5C, RAB7B, RABGEF1, RARA, RARS2, RASA2, RASGRP4, RASSF1, RASSF4, RASSF5, RBM14, RBM25, RDH16, REM2, RENBP, RERE, RFX2, RGS14, RGS4, RHOA, RHOB, RIN3, RIPOR1, RMND5A, RNASE1, RNASE2, RNASE3, RNASE6, RNF121, RNF13, RNF141, RNF213, RPS6KA5, RRAD, RRP7A, RSBN1, RTN1, RUFY2, S100A9, S100P, SAE1, SAMD9L, SAMSN1, SARDH, SATB1, SBNO2, SCAF11, SCAMP4, SCARA5, SCIN, SDC3, SDHC, SDHD, SEC31B, SELENOO, SELPLG, SEMA4A, SEMG1, SERPINA1, SERPINB1, SERPINB2, SERPINI2, SF1, SF3B1, SH3BGRL3, SH3RF2, SH3TC1, SHKBP1, SIGLEC1, SIGLEC10, SIGLEC11, SIGLEC9, SIK3, SIRPG, SLA, SLAMF8, SLC11A1, SLC12A9, SLC16A6, SLC1A2, SLC25A37, SLC2A5, SLC37A2, SLC43A2, SLC60A1, SLC7A7, SLCO2B1, SLFN5, SLX9, SMAD3, SMARCA2, SMARCA4, SMOC1, SMPDL3A, SNAP23, SNAPC4, SNX20, SNX5, SOBP, SOCS3, SORL1, SP110, SPATA13, SPATA31C2, SPATA32, SPI1, SPON1, SPP1, SPPL3, SPSB3, SPTBN5, SRC, SRGAP2, SRPK2, SRPRA, SRRM1, SRSF7, SSBP4, ST14, ST6GAL1, STAB1, STARD8, STAT1, STAT5B, STAT6, STC2, STING1, STK10, STK26, STMN3, STRN4, STX11, SUCNR1, SULF1, SYK, SYN2, SYTL1, TACSTD2, TAF8, TAGLN, TAGLN2, TAL2, TAMALIN, TAPBP, TBXAS1, TCF7L2, TCIM, TCP11L2, TENM3, TEP1, TFEC, TGFB1, TGFBI, THBD, THEMIS2, TKT, TLE5, TLN1, TLR4, TLR6, TLR8, TMC6, TMEM106A, TMEM121, TMEM127, TMEM144, TMEM259, TMPRSS6, TMTC2, TNFAIP2, TNFRSF10C, TNFRSF11A, TNFRSF25, TNFSF13, TNRC6C, TOP3B, TOX3, TOX4, TPP1, TRA2B, TRABD, TRAF4, TREM2, TREML2, TRIB1, TRIM25, TRNP1, TRPC4, TSC22D3, TSPAN4, TTC6, TUBGCP3, TULP3, TXLNB, TXNIP, TYMP, TYROBP, U2AF1L4, U2AF2, UBASH3B, UBE2D1, UBE3C, UBE4B, UGGT1, UNC13C, UPF1, UPP1, USP47, VAMP8, VAV3, VPS13B, VPS35, VRK3, VSIG4, VWA5B2, WASF2, WEE1, WFDC8, WSB1, WWOX, YJEFN3, YTHDC2, ZBTB20, ZBTB38, ZBTB7A, ZC3H18, ZEB1, ZER1, ZFP36L2, ZFP91, ZNF154, ZNF296, ZNF331, ZNF438, ZNF440, ZNF620, ZNF814, ZNHIT2, ZPLD1, ZYX
Column: Table1.XLSX-up-down-PDLIM7
Caption: Click here for additional data file

Genes (56): BRD4, CEBPA, CEBPB, CREBBP, DPF2, E2F1, EP300, ERG, FLI1, FOXO1, GATA1, GATA2, GATA3, GTF2I, HEY1, IKZF1, JMJD1C, KDM6A, LMO2, LMO3, LYL1, MED12, MYB, MYC, NCOR1, NFIA, NFYB, NOTCH1, NOTCH3, NR3C1, NR4A1, PBX1, PRDM1, RARA, RCOR1, RELA, REST, RUNX1, RUNX1T1, RUNX3, SCML2, SMAD1, SPI1, SRF, STAT1, TAF1, TAL1, TBP, TCF12, TCF3, TCF4, TEAD4, TFAP4, TRIM28, TWIST1, VDR
Column: Table3.XLSX-223-miRNA_name
Caption: Click here for additional data file

Genes (21): CEBPA, CTCF, CXADR, EOMES, FOXA1, FOXA2, HNF1A, HNF4A, MYC, NCOR1, NCOR2, NR1H4, ONECUT1, PPARG, PTPN1, RAD21, RELA, REST, RXRA, SUV39H1, TGFB1
Column: Table3.XLSX-122-miRNA_name
Caption: Click here for additional data file

Genes (147): AHR, AR, ARNT, ASXL1, ATF2, ATF3, ATF4, BCL6, BCOR, BHLHE40, BMAL1, BRD4, BRPF3, CBFB, CBX3, CCNT2, CDK8, CDK9, CEBPB, CHD2, CHD8, CREB1, CREBBP, CTCFL, CXXC1, E2F1, E2F3, E2F4, E2F6, E2F7, EBF1, EGR1, ELF1, ELK3, EP300, EP400, ERG, ESR1, ETS1, ETV1, EZH2, FGFR1, FLI1, FOS, FOSL2, FOXA1, FOXA2, FOXK1, FOXO1, FOXP1, FOXP2, GABPA, GATA1, GATA3, GTF2B, GTF2I, HCFC1, HDAC1, HEY1, HIF1A, HNF4G, HOXA4, HOXA6, HSF1, ICE1, ING2, IRF1, JUN, JUND, KDM2B, KDM5B, KLF1, KLF11, KLF5, KMT2A, LARP7, LEO1, MAFF, MAFK, MAX, MAZ, MBD3, MED1, MITF, MXI1, MYB, MYC, MYCN, MYH11, NELFE, NFE2, NFE2L2, NFKB1, NFYA, NFYB, NIPBL, NOTCH1, PBX1, PBX3, PHF8, RARA, RB1, RBBP5, RBL2, RELA, RFX5, RUNX1, RUNX1T1, RUNX3, SAP30, SIN3A, SMAD3, SNAI2, SOX2, SP1, SP2, SP7, SPI1, STAT1, STAT3, SUMO2, SUPT5H, TAF1, TAF7, TAL1, TBP, TCF12, TCF3, TCF7L2, TEAD1, TEAD4, TFAP2A, TFAP4, TRIM24, TRIM25, TRIM28, UBTF, USF1, USF2, VDR, WDR5, YAP1, YY1, ZBTB7A, ZNF143, ZNF384, ZNF83
Column: Table3.XLSX-93-miRNA_name
Caption: Click here for additional data file

Paper: PMC9977968
